Gene lists read by software from the paper's tables and supplementary files (Rummagene). Names were converted to human gene symbols, whatever the organism studied; row order is not kept.

Genes (5): RPS23 RPS17 RPS27 RPS24 FAU
Column: la6c03536_si_001.pdf-0-S16

Paper: PMC13629671
